Gene lists read by software from the paper's tables and supplementary files (Rummagene). Names were converted to human gene symbols, whatever the organism studied; row order is not kept.

Genes (5): C7 HLA-C HLA-DQA1 PSCA PTGER4
Column: crt-2024-875_S2_Table.xlsx-S2_Table-Unnamed_5

Paper: PMC12800936
